Paper: PMC3864123
Gene lists read by software from the paper's tables and supplementary files (Rummagene). Names were converted to human gene symbols, whatever the organism studied; row order is not kept.

Column: v1.xml-Table_1-Gene
Genes (11): CLTCL1 FMR1 HRAS MAP2K2 MECP2 NCKAP5L NRXN1 PTEN SEMA5A SHANK2 ZNF18
